Source: Rummagene, which extracts columns of genes from supplementary tables. Genes are given as human symbols even where the study used another organism, and not in the table's order.

Genes (9): CCL26, CXCL14, IL13, IL4, IL5, ITLN2, PAPPA2, TFF3, TNFRSF4
Column: 1297-9716-45-68.nxml--Gene_name
Caption: Ni as well as their respective control, Ru and Nu, are shown in Table **4**  Differential expression of the selected gene set in abomasal mucosa (AFM) and draining lymph node (ALN)AFMIL13IFNγTNFαLGALS15ITLN2TFF3CCL26TNFRSF4CXCL14PAPPA2ALN

Genes (9): AFM, ARLN, CCL26, CXCL14, IL13, ITLN2, PAPPA2, TFF3, TNFRSF4
Column: 1297-9716-45-68.nxml--Tissue

Paper: PMC4077151
